Paper: PMC11782182
Gene lists read by software from the paper's tables and supplementary files (Rummagene). Names were converted to human gene symbols, whatever the organism studied; row order is not kept.

Column: fcell-12-1531378.nxml-TABLE_1-Gene
Genes (12): LMF1, LPL, MT-ATP8, MT-CO1, MT-CO2, MT-CYB, MT-ND1, MT-ND3, MT-ND5, NRF1, PLIN2, PPARGC1A
